Source: Rummagene, which extracts columns of genes from supplementary tables. Genes are given as human symbols even where the study used another organism, and not in the table's order.

Genes (11): CNR1, ESR2, GABRB3, GAL, GBP1, GBP2, GPX4, GRIA4, NPY1R, RGS4, TAAR1
Column: v1.xml-Table_1-Gene

Paper: PMC3237946
